Gene lists read by software from the paper's tables and supplementary files (Rummagene). Names were converted to human gene symbols, whatever the organism studied; row order is not kept.

Genes (40): ITPKB, GOLGA8F, FBF1, GOLM1, MSN, MEPE, SIX1, PLEKHO2, SHTN1, BNIP3L, NFATC2IP, SRL, KIF5C, CABP4, PROCA1, GTF2F1, CABP1, CC2D1B, CCDC159, GOLM2, DRC8, C8orf33, ZFP91, HS1BP3, CEP164, KIZ, CRACR2B, WASF3, WASF2, USP6NL, RBM17, CIMIP4, BIN2, SH3KBP1, HDGFL3, CCDC160, SHE, LHX3, MAGEE1, TXLNA
Column: pnas.2120311119.sd06.xlsx-Sheet1-Unnamed_1

Paper: PMC9170148
